Paper: PMC11313315
Source: Rummagene, which extracts columns of genes from supplementary tables. Genes are given as human symbols even where the study used another organism, and not in the table's order.

Column: ijms-25-08493.nxml-Table_1-Validated_Target
Genes (11): SRCIN1, PDCD5, ATG2B, RETREG1, FLOT2, LZTS1, SDC1, PTEN, CAVIN1, IRF2, DIAPH2

Column: ijms-25-08493.nxml-Table_2-Validated_Target
Genes (16): KRAS, CD44, PTPN11, APC, VEGFA, MMP13, SIRT6, ACVR1, MYC, MAP3K9, RRAS2, TP63, RHOA, FOXG1, EZH2, SERPINE1
